Gene lists read by software from the paper's tables and supplementary files (Rummagene). Names were converted to human gene symbols, whatever the organism studied; row order is not kept.

Genes (12): PSMD4, SLX4, UIMC1, FAN1, MCM5, DCLRE1A, SMARCAD1, SF3B1, BABAM2, TRIM25, FAAP20, BRIP1
Column: elife-54128.nxml--Protein
Caption: proteins that specifically associate with IUbD2Ub. A summary of these proteins is presented in **Table 1**  List of proteins containing ubiquitin binding domain that are described or predicted to bind to ubiquitinated FANCD2FAN1SLX4FAAP20RAP80SMARCAD1FANCJPSMD4SF3B1TRIM25MCM5BREBRCCSNM1ACtIP*Rev1*

Paper: PMC7156235
